Gene lists read by software from the paper's tables and supplementary files (Rummagene). Names were converted to human gene symbols, whatever the organism studied; row order is not kept.

Genes (6): CPS1 OTC ARG2 ASS1 NOS2 ARG1
Column: v1.xml-Table_2-Gene

Paper: PMC4180790
